Source: Rummagene, which extracts columns of genes from supplementary tables. Genes are given as human symbols even where the study used another organism, and not in the table's order.

Genes (14): UGT1A6, UGT2B7, CYP3A43, UGT1A9, CYP1A2, CYP2C9, CYP2D6, CYP2B6, CYP2A6, CYP2C19, CYP2E1, UGT1A4, UGT1A1, CYP2C8
Column: v1.xml-Table_III-Isoforms; v1.xml-Table_IV-Isoforms; v1.xml-Table_V-Isoforms

Genes (13): CYP2A6, CYP2C19, UGT2B7, CYP2C9, UGT1A1, UGT1A4, CYP2C8, CYP1A2, CYP2D6, CYP2E1, CYP2B6, UGT1A9, UGT1A6
Column: v1.xml-Table_VI-Isoforms; v1.xml-Table_XI-Isoforms

Genes (14): UGT1A4, CYP2C8, CYP2A6, CYP2B6, CYP2C9, CYP2E1, CYP2C19, CYP3A4, CYP2D6, UGT1A9, UGT1A1, CYP1A2, UGT1A6, UGT2B7
Column: v1.xml-Table_VII-Isoforms; v1.xml-Table_VIII-Isoforms

Paper: PMC7728448
